Paper: PMC12838155
Gene lists read by software from the paper's tables and supplementary files (Rummagene). Names were converted to human gene symbols, whatever the organism studied; row order is not kept.

Column: biomedicines-14-00005.nxml-Table_3-GALNT_Isoform
Genes (6): GALNT6 GALNT10 GALNT3 GALNT14 GALNT1 GALNT2
